Paper: PMC11581779 (part 2 of 2)
Gene lists read by software from the paper's tables and supplementary files (Rummagene). Names were converted to human gene symbols, whatever the organism studied; row order is not kept.

Column: ECE3-14-e70458-s003.xlsx-Squamata-Unnamed_15
Genes (210): AEBP2, AHR, AKNA, ALX4, ARX, ASCL1, ASCL2, ATF6B, ATOH8, BARHL2, BHLHE22, BHLHE41, CEBPD, CIC, CLOCK, CNBP, CREB3, CREBBP, CREBZF, CUL4B, CXXC4, DLX2, DLX3, DLX6, DMRTA1, DNMT1, EGR2, EGR3, EN1, EOMES, EP300, ETV5, FOSB, FOSL1, FOXA1, FOXA2, FOXB2, FOXC1, FOXD1, FOXD2, FOXD3, FOXE1, FOXE3, FOXF1, FOXG1, FOXI2, FOXJ2, FOXK2, FOXL2, FOXN1, FOXO4, FOXO6, FOXP1, FOXP2, GABPB2, GATA3, GBX1, GSC, GSX1, GSX2, HES7, HEYL, HIF3A, HLX, HOXA1, HOXA10, HOXA11, HOXA13, HOXA2, HOXA3, HOXA4, HOXA5, HOXA7, HOXB1, HOXB2, HOXB3, HOXB5, HOXB9, HOXC10, HOXC5, HOXC6, HOXD1, HOXD10, HOXD11, HOXD12, HOXD13, HOXD3, HOXD8, HOXD9, KAT6B, KLF18, KLF2, KLF4, KLF9, KMT2A, KMT2B, LHX8, MAF, MAFB, MAPKAPK2, MEF2A, MEF2D, MEOX2, MNT, MSX2, MTA3, MXD1, MYCL, MYOD1, NEUROD1, NEUROD2, NEUROG2, NFAT5, NFKB1, NHLH1, NKX1-1, NKX2-1, NKX2-2, NKX2-4, NPAS2, NR1D1, NR2F1, NR2F2, NR4A2, NR5A1, OLIG2, OLIG3, ONECUT1, ONECUT2, OTX1, OTX2, OVOL2, PASD1, PAX2, PBX3, PDX1, PGR, PHF1, PHF19, PHOX2B, PITX2, POU3F2, POU3F3, POU4F2, POU6F2, PRDM2, PRDM6, PRDM8, PROX1, PURA, PURB, RAI1, RARA, RBL2, RC3H2, RFX1, RFX6, RORC, RUNX1, RUNX2, SCRT1, SEBOX, SIX1, SIX3, SLC35B1, SOX1, SOX11, SOX12, SOX17, SOX18, SOX3, SOX30, SOX4, SP1, SP2, SP3, SP5, SP8, SRF, TBR1, TBX1, TBX18, TBX2, TCF20, TCF7, TCFL5, TET1, TET3, TFAP4, TLX2, TP63, UNCX, VAX2, XBP1, YY1, ZBTB10, ZBTB17, ZBTB22, ZBTB24, ZBTB26, ZBTB4, ZBTB47, ZBTB7C, ZFHX2, ZFHX3, ZIC1, ZIC2, ZIC4, ZIC5, ZNF142

Column: ECE3-14-e70458-s003.xlsx-Squamata-Unnamed_16
Genes (230): AEBP2, AKNA, ALX4, ARX, ASCL1, ASCL2, BARHL2, BHLHE22, BHLHE40, BHLHE41, BMAL2, CAMTA2, CDX4, CEBPB, CEBPD, CIC, CLOCK, CNBP, CREB3, CREBBP, CREBZF, CUL4B, CXXC4, DIDO1, DLX2, DLX3, DLX4, DLX6, DMRT2, DMRTA1, DMRTA2, DNMT1, E2F1, EGR2, EGR3, EN1, EN2, EP300, ETV5, FOXA1, FOXA2, FOXB2, FOXC1, FOXC2, FOXD1, FOXD2, FOXD3, FOXE3, FOXF1, FOXG1, FOXI2, FOXL2, FOXN1, FOXN2, FOXO1, FOXO3, FOXO6, FOXP1, FOXP2, FOXQ1, FOXS1, GABPB2, GATA3, GATA6, GBX1, GLIS1, GLIS2, GSC, GSC2, GSX1, GSX2, HAND1, HIVEP1, HIVEP3, HMGA2, HNF1A, HOXA1, HOXA10, HOXA11, HOXA13, HOXA2, HOXA3, HOXA4, HOXA5, HOXA7, HOXB1, HOXB2, HOXB3, HOXB5, HOXB9, HOXC10, HOXC5, HOXD10, HOXD11, HOXD3, HOXD8, HOXD9, ID1, ID4, JUNB, JUND, KAT6A, KLF2, KLF4, KLF7, KLF9, KMT2A, KMT2B, LHX8, LMX1A, MAF, MAFA, MAFB, MAPKAPK2, MEF2D, MEOX1, MEOX2, MNT, MSGN1, MSX1, MXD1, MYC, MYOD1, NEUROD1, NEUROD2, NEUROD4, NEUROG2, NFAT5, NFKB1, NFKBIZ, NHLH1, NKX1-1, NKX2-1, NKX2-3, NKX2-4, NKX2-8, NKX3-2, NKX6-2, NPAS2, NR0B1, NR2F1, NR2F2, NR3C2, NR4A2, NR5A1, OLIG2, OLIG3, ONECUT1, ONECUT2, ONECUT3, OTX1, OTX2, OVOL2, PASD1, PCCA, PDX1, PGR, PHF1, PHF19, PHOX2B, PITX2, POU3F2, POU3F3, POU4F2, POU6F2, PRDM2, PRDM6, PROX1, PRRX2, PURA, PURB, RAI1, RBL2, RC3H2, RFX1, RORC, RPA1, RREB1, RUNX1, RUNX2, SCRT1, SHOX, SIX3, SIX4, SNRPD2, SOX1, SOX11, SOX15, SOX17, SOX18, SOX21, SOX3, SOX4, SP1, SP2, SP3, SP8, SP9, SRF, TAL1, TBR1, TBX1, TBX18, TBX21, TBX4, TCF7, TCF7L1, TET3, TFAP4, TLX2, TONSL, TP63, TSHZ1, TSHZ3, TTF1, TWIST1, UNCX, VAX2, WT1, YY1, ZBTB26, ZBTB3, ZBTB47, ZBTB7C, ZEB1, ZFHX3, ZFHX4, ZIC2, ZNF142, ZNF668

Column: ECE3-14-e70458-s003.xlsx-Squamata-Unnamed_17
Genes (189): AEBP2, AHR, AKNA, ALX4, ARX, ASCL1, ASCL2, ATF6B, ATOH1, ATOH8, BARHL2, BBX, BHLHE22, BMAL2, CAMTA1, CAMTA2, CDX4, CEBPA, CEBPB, CEBPD, CIC, CLOCK, CNBP, CREB3, CREBBP, CREBZF, CXXC4, DIDO1, DLX2, DLX3, DLX4, DLX6, DNMT1, DNMT3B, E2F1, EGR2, EGR3, EN1, EN2, EOMES, EP300, ETV5, EVX1, FOSB, FOXA1, FOXA2, FOXB2, FOXC1, FOXC2, FOXD1, FOXD2, FOXE1, FOXE3, FOXF1, FOXG1, FOXJ2, FOXK2, FOXL2, FOXO1, FOXO6, FOXP1, FOXP2, FOXQ1, FOXS1, GABPB2, GATA3, GBX1, GLIS1, GSC, GSX1, GSX2, HEYL, HHEX, HIVEP3, HOXA1, HOXA10, HOXA11, HOXA13, HOXA2, HOXA4, HOXA7, HOXB13, HOXB2, HOXB3, HOXB5, HOXC5, HOXD11, HOXD13, HOXD3, HOXD8, HOXD9, ID1, JUNB, JUND, KAT6A, KAT6B, KLF16, KLF2, KLF9, KMT2A, KMT2B, LHX3, LHX8, MAF, MAFA, MAFB, MEF2D, MEOX2, MNX1, MSX1, MXD1, NEUROD1, NEUROD2, NEUROD4, NFAT5, NFKB1, NKX1-1, NKX2-1, NKX2-4, NKX6-2, NR0B1, NR1D2, NR2F1, NR2F2, NR4A2, NR6A1, OLIG1, OLIG2, ONECUT1, ONECUT2, OTX1, OTX2, OVOL2, PASD1, PAX9, PBX3, PGR, PITX2, POU3F1, POU3F2, POU3F3, POU4F3, POU6F2, PRDM6, PROX1, PURA, PURB, RAI1, RBL2, RC3H2, RELB, RFX6, RORC, RUNX2, SCRT1, SIX3, SNAPC4, SOX1, SOX11, SOX17, SOX3, SOX30, SOX4, SP2, SP3, SP8, SP9, SRF, STAT3, TBR1, TBX1, TBX3, TCF20, TET1, TET3, TFAP4, TLX2, TSHZ1, WT1, XBP1, YY1, ZBTB24, ZBTB26, ZBTB9, ZFHX2, ZFHX3, ZIC2, ZIC4, ZNF142

Column: ECE3-14-e70458-s003.xlsx-Squamata-Unnamed_19
Genes (82): ALX4, BARHL2, CEBPD, CNBP, CREBBP, DIDO1, DLX2, DLX6, EP300, ETV3, EVX2, FOXC2, FOXF2, FOXJ2, FOXN1, FOXP1, FOXP2, FOXS1, GATA4, HAND2, HIVEP1, HIVEP3, HOXA10, HOXB6, HOXD9, HSF2, KAT6B, KDM2A, LEF1, MAFA, MAFB, MEF2A, MEOX2, MSX1, NEUROD1, NFAT5, NFE2L1, NFKBIZ, NHLH2, NKX2-4, NKX2-5, NR2F1, NR2F2, NR3C2, OLIG3, ONECUT1, ONECUT3, PASD1, PITX2, POU3F2, POU3F3, POU4F2, POU6F2, PRDM2, PTBP1, PTBP2, PURA, RAI1, RUNX2, SHOX2, SOX11, SOX30, SOX6, SOX7, SSRP1, STAT2, TCF3, TEAD2, TET3, TFAP2C, TFEB, TP63, TP73, TSHZ3, TTF1, YY1, ZBTB47, ZFHX3, ZFHX4, ZIC2, ZIC4, ZNF488

Column: ECE3-14-e70458-s003.xlsx-Squamata-Unnamed_20
Genes (84): ARX, BARHL2, BHLHE22, CEBPA, CNBP, CREBBP, DLX2, DLX6, EMX1, EN1, EP300, EVX2, FERD3L, FOXA2, FOXC1, FOXC2, FOXF1, FOXJ2, FOXL2, FOXN1, FOXP1, FOXP2, GATA4, GRHL1, GZF1, HEY2, HHEX, HIVEP1, HIVEP2, HIVEP3, HMX3, HOXB6, KAT6B, KLF4, LBX1, LEF1, MAF, MAFA, MAFB, MEF2A, MEF2D, MEOX2, MXD1, MYB, MYC, NEUROD1, NFATC2, NFE2L1, NHLH2, NKX2-5, NR2F2, OLIG3, ONECUT1, ONECUT3, OTX1, POU3F2, POU4F2, PRDM2, PTBP1, PTBP2, PURA, RAI1, RUNX2, SHOX2, SOX11, SOX6, SOX7, SP9, SSRP1, TCF20, TCF3, TET3, TONSL, TP63, TP73, TSHZ3, YY1, ZBTB47, ZFHX3, ZFHX4, ZIC2, ZIC3, ZIC4, ZNF488

Column: ECE3-14-e70458-s003.xlsx-Squamata-Unnamed_21
Genes (138): BCL11B, BHLHE22, CAMTA1, CEBPA, CEBPB, CEBPD, CNBP, CREBBP, CUL4B, CXXC4, DIDO1, DLX2, DLX4, DLX6, DMRTB1, EGR1, EMX1, EN1, EP300, EVX2, FERD3L, FOXA2, FOXC1, FOXC2, FOXD1, FOXD3, FOXF2, FOXG1, FOXI2, FOXI3, FOXL2, FOXO1, FOXO6, FOXP1, FOXP2, FOXQ1, GATA4, GBX2, GLI2, GSC, GSX1, HAND1, HAND2, HEY2, HIVEP1, HIVEP3, HLX, HMX3, HNF1B, HOXA10, HOXA3, HOXA4, HOXB6, HOXD12, HOXD13, HOXD9, ID4, ISL2, KAT6B, KDM2A, KLF4, KLF5, LEF1, LHX6, MAF, MAFA, MAFB, MSX1, MXI1, MYC, NFAT5, NFE2L1, NFKBIZ, NHLH2, NKX2-5, NPAS2, NR0B1, NR1D2, NR2F1, NR2F2, NR3C2, NR4A3, OLIG3, ONECUT3, OTX1, PHOX2B, PITX2, POU3F2, POU3F3, POU4F2, POU6F2, PTBP1, PTBP2, PTF1A, PURA, RAI1, RBL2, RORC, RUNX2, SLC35B1, SNAPC4, SOX11, SOX21, SOX3, SOX30, SOX6, SOX7, SOX8, SP3, SP9, SRF, SSRP1, TAL1, TBX1, TBX18, TBX2, TCF3, TCF7, TET3, TFDP1, TP63, TSHZ3, TWIST1, UBTF, UNCX, VSX2, YBX3, YY1, ZBTB4, ZBTB47, ZFHX2, ZFHX3, ZFHX4, ZIC2, ZIC3, ZIC5, ZNF467, ZNF668

Column: ECE3-14-e70458-s003.xlsx-Squamata-Unnamed_23
Genes (112): ABHD17A, AEBP2, ARX, ASCL1, ATOH1, ATRX, BHLHE41, CDX2, CEBPA, CLOCK, CREBBP, CXXC4, DIDO1, DLX2, DLX6, DMRTA1, E2F5, EGR3, EN1, FERD3L, FOXD1, FOXE3, FOXG1, FOXK2, FOXO4, FOXP2, GABPB2, GATA1, GSC2, GSX2, HAND2, HIVEP3, HOXA10, HOXA11, HOXA4, HOXB6, HOXD8, HOXD9, HSF2, ISL2, JUND, KAT6A, KDM2A, LMX1A, LYL1, MAF, MAFA, MBD1, MEF2D, MEOX2, MNT, MYC, NEUROD2, NFAT5, NFATC1, NHLH1, NKX1-1, NKX2-3, NKX2-5, NKX6-1, NPAS2, NR1I3, ONECUT1, ONECUT2, OTX1, PASD1, PAX7, PGR, POU2F2, POU3F2, POU3F3, POU4F1, POU4F2, PRDM2, PRDM6, PRDM8, PURA, REST, RREB1, RUNX2, SIX3, SIX5, SOX1, SOX11, SOX13, SOX21, SOX3, SOX6, SP8, SP9, SSRP1, TAS1R1, TBX1, TCF20, TEAD1, TP63, XBP1, YY1, ZBTB33, ZBTB4, ZBTB45, ZBTB47, ZBTB7C, ZBTB9, ZFHX2, ZFHX3, ZFHX4, ZIC2, ZIC3, ZIC4, ZIC5, ZNF668

Column: ECE3-14-e70458-s003.xlsx-Squamata-Unnamed_24
Genes (101): AEBP2, ARX, ASCL1, ATOH1, ATRX, BHLHE41, CDX2, CEBPA, CLOCK, CREBBP, CXXC4, DIDO1, DLX2, DLX6, DMRTA1, E2F5, EGR3, EN1, EP300, EVX1, FERD3L, FOXD1, FOXF1, FOXG1, FOXK2, FOXP2, GCFC2, GSC2, GSX2, HAND2, HIVEP3, HOXA10, HOXA11, HOXA4, HOXB6, HOXD8, HOXD9, ISL2, KAT6A, KDM2A, LMX1A, MAF, MAFA, MAFB, MEF2A, MEF2D, MEOX2, MNT, MYC, NEUROD2, NFAT5, NFATC1, NFE2L1, NFKB2, NHLH1, NKX1-1, NKX2-3, NKX6-1, NPAS2, OLIG2, ONECUT1, ONECUT2, OTX1, PASD1, PGR, POU3F2, POU3F3, POU4F1, POU4F2, PRDM2, PRDM6, PRDM8, PURA, RBL2, REST, RUNX2, RUNX3, SIX3, SIX4, SOX1, SOX11, SOX13, SOX21, SP8, SP9, TAS1R1, TBX1, TCF20, TP63, XBP1, YBX3, ZBTB45, ZBTB47, ZBTB7C, ZBTB9, ZFHX3, ZFHX4, ZIC2, ZIC3, ZIC4, ZIC5

Column: ECE3-14-e70458-s003.xlsx-Squamata-Unnamed_25
Genes (108): AEBP2, ARX, ASCL1, ATOH1, ATRX, BHLHE41, CDX2, CEBPA, CLOCK, DIDO1, DMRTA1, EGR2, EGR3, EN1, EP300, FBXL19, FERD3L, FOXB2, FOXD1, FOXG1, FOXH1, FOXK2, GATA1, GLIS1, GSC2, GSX2, HAND2, HIVEP3, HLX, HOXA10, HOXA11, HOXA4, HOXB6, HOXC6, HOXD8, HOXD9, HSF2, IRF5, ISL2, JUND, KAT6A, KDM2A, KLF4, MAF, MAFA, MAFB, MEF2A, MEF2D, MEOX2, MNT, MYC, NEUROD2, NFAT5, NFATC1, NFE2L1, NHLH1, NKX2-3, NKX2-5, NKX6-1, NPAS2, NR2F2, ONECUT1, ONECUT2, OTX1, OTX2, PASD1, PLAGL1, POU2F2, POU3F2, POU3F3, POU4F1, POU4F2, PRDM2, PRDM6, REST, RUNX2, SIX3, SOX1, SOX11, SOX13, SOX21, SOX6, SP8, SP9, SREBF1, SSRP1, STAT6, TAS1R1, TBX1, TBX18, TCF20, TP63, XBP1, YBX3, YY1, ZBTB33, ZBTB4, ZBTB45, ZBTB47, ZBTB7C, ZBTB9, ZFHX2, ZFHX4, ZIC2, ZIC3, ZIC4, ZIC5, ZNF668

Column: ECE3-14-e70458-s003.xlsx-Squamata-Unnamed_26
Genes (27): CLOCK, EGR3, EN1, FOXF2, FOXQ1, HOXD8, HOXD9, IHH, LYAR, MAFA, MYC, NFATC1, NKX1-1, POU3F2, POU3F3, POU4F1, POU4F2, RUNX2, SOX1, SOX11, SOX21, SOX4, SP9, TBX18, ZFHX4, ZIC2, ZIC5

Column: ECE3-14-e70458-s003.xlsx-Squamata-Unnamed_27
Genes (156): AEBP2, ALX4, AR, ARNT, ARX, ASCL1, ATOH1, ATOH8, ATRX, BARHL2, BHLHE41, CDX2, CRX, CUL4A, CUX2, CXXC4, DIDO1, DLX6, DMRTA1, DMRTA2, DMRTB1, DNMT1, E2F5, EGR3, EN1, EN2, EOMES, EP300, ESRRA, EVX1, FERD3L, FOXA2, FOXB2, FOXD1, FOXD2, FOXD3, FOXE3, FOXF1, FOXF2, FOXG1, FOXJ2, FOXK2, FOXO1, FOXP2, FOXQ1, GLI2, GSC2, GTF3A, HEY2, HIVEP3, HLX, HNF4G, HOXA11, HOXA4, HOXB6, HOXC4, HOXD8, HOXD9, HSF2, ISL2, JUND, KDM2A, KLF4, KMT2B, LHX6, LMX1A, MAF, MAFA, MAFB, MEF2A, MEF2D, MEOX2, MNT, MSC, MYC, NEUROD2, NEUROD4, NEUROG2, NFATC1, NFE2L1, NKX1-1, NKX2-3, NKX2-4, NKX3-2, NKX6-1, NR1D1, NR1H2, NR1I3, NR2F2, ONECUT1, ONECUT2, OTX1, OTX2, PBX2, PGR, PITX2, POU3F2, POU3F3, POU4F1, POU4F2, POU6F2, PRDM2, PRDM6, PRDM8, PURA, PURB, RAI1, RAX2, RB1, RBL2, REST, RFX1, RUNX2, SIX3, SIX4, SIX5, SNAI3, SOX1, SOX11, SOX13, SOX21, SOX4, SOX6, SP3, SP8, SRF, TAL1, TAS1R1, TBX1, TBX18, TBX2, TCF20, TET2, TFEB, TLX2, TP63, TP73, TSHZ3, UBTF, UNCX, YBX2, YBX3, ZBTB33, ZBTB4, ZBTB41, ZBTB45, ZBTB46, ZBTB47, ZBTB7B, ZBTB7C, ZFHX2, ZFHX3, ZIC2, ZIC3, ZIC4, ZIC5

Column: ECE3-14-e70458-s003.xlsx-Squamata-Unnamed_28
Genes (140): AEBP2, AKNA, ALX4, ARNT, ARX, ASCL1, ATOH1, ATRX, BARHL2, BHLHE41, CDX2, CEBPB, CIC, CRX, CUX2, CXXC4, DIDO1, DMRTA2, DNMT1, E2F3, E2F5, EGR3, EN1, EN2, EOMES, FERD3L, FOXA2, FOXB2, FOXD1, FOXE3, FOXF1, FOXF2, FOXG1, FOXJ2, FOXK2, FOXO1, FOXP2, FOXQ1, GCFC2, HAND2, HES2, HIVEP3, HLX, HMX3, HOXA10, HOXA11, HOXA4, HOXB6, HOXC4, HOXD8, HOXD9, HSF1, HSF2, IRF5, ISL2, JUND, KLF4, KLF5, LHX6, LMX1A, MAF, MAFA, MAFB, MEF2A, MEF2D, MEOX2, MNT, MYC, MYCN, NEUROD4, NEUROG1, NEUROG2, NFE2L1, NFKBIZ, NKX1-1, NKX1-2, NKX2-3, NKX2-5, NKX3-2, NKX6-1, NPAS2, NR1D2, NR1H2, NR1I3, NR2F2, OLIG3, ONECUT1, ONECUT2, OTX1, OTX2, PBX2, PGR, PITX2, POU2F2, POU3F2, POU3F3, POU4F1, POU4F2, POU6F2, PRDM2, PURA, RAI1, REST, RUNX2, SIX3, SIX5, SOX1, SOX11, SOX13, SOX21, SOX4, SOX5, SOX6, SP8, SRF, SSRP1, TAL1, TAS1R1, TBX1, TBX2, TCF20, TFEB, TP63, TP73, TSHZ3, UBTF, UNCX, YBX2, YBX3, ZBTB12, ZBTB4, ZBTB47, ZBTB7B, ZFHX2, ZFHX3, ZFHX4, ZIC2, ZIC3, ZIC4, ZIC5

Column: ECE3-14-e70458-s003.xlsx-Squamata-Unnamed_29
Genes (137): AEBP2, AKNA, ALX4, ARNT, ARX, ASCL1, ATOH1, ATRX, BARHL2, BHLHE22, CDX2, CEBPA, CEBPB, CREBBP, CXXC4, DIDO1, DMRT1, DMRTA2, E2F4, E2F5, EGR3, EN1, EOMES, EP300, ETV3, FERD3L, FOXD1, FOXF1, FOXF2, FOXG1, FOXI3, FOXJ2, FOXK2, FOXN1, FOXO1, FOXO4, FOXP2, FOXQ1, GABPB2, GCFC2, GSC2, HAND2, HLX, HOXA10, HOXA11, HOXA4, HOXB6, HOXD8, HOXD9, ISL2, JUND, KAT6A, KDM2A, KLF4, KLF5, LHX6, LMX1A, MAF, MAFA, MAFB, MBD1, MEF2A, MEF2D, MEOX2, MNT, MSGN1, MYB, MYC, NEUROD2, NEUROG2, NFAT5, NFATC1, NFE2L1, NKX1-1, NKX2-3, NKX2-5, NKX6-1, NPAS2, NR1I3, NR2F2, ONECUT1, ONECUT2, OTX1, OTX2, PASD1, PBX4, PGR, POU2F2, POU3F2, POU3F3, POU4F1, POU4F2, PRDM2, PRDM8, PTBP2, PURA, RAI1, RAX2, RBL2, RREB1, RUNX2, SIX3, SIX4, SIX5, SOX1, SOX11, SOX13, SOX4, SOX6, SP8, SREBF1, SREBF2, SRF, SSRP1, TBX1, TCF20, TP63, TSHZ3, UBTF, UNCX, YBX3, ZBTB17, ZBTB33, ZBTB4, ZBTB41, ZBTB45, ZBTB47, ZBTB7B, ZBTB7C, ZFHX2, ZFHX3, ZFHX4, ZIC2, ZIC3, ZIC4, ZIC5, ZNF668

Column: ECE3-14-e70458-s003.xlsx-Squamata-Unnamed_31
Genes (141): AEBP2, AKNA, ALX4, ARNT, ARX, ASCL1, ATOH1, ATRX, BHLHE22, BHLHE41, CDX2, CEBPA, CEBPB, CREBBP, CRX, CUL4A, CXXC4, DIDO1, DMRT1, DMRTA2, E2F4, E2F5, EGR3, EN1, EOMES, ETV3, FBXL19, FERD3L, FOSB, FOXD1, FOXD3, FOXE3, FOXF1, FOXF2, FOXG1, FOXI2, FOXI3, FOXJ2, FOXK2, FOXO1, FOXO4, FOXP2, GCFC2, HAND2, HLX, HOXA10, HOXA11, HOXA4, HOXB6, HOXD9, HSF2, IRF2, IRF5, ISL2, JUND, KAT8, KLF4, KLF5, LHX6, LMX1A, MAF, MAFA, MAFB, MBD1, MEF2A, MEF2D, MEOX2, MNT, MYB, MYBL2, MYC, NEUROD2, NEUROG1, NEUROG2, NFAT5, NFATC1, NFE2L1, NFKBIZ, NKX1-1, NKX2-3, NKX2-5, NKX6-1, NR1I3, NR2F2, OLIG2, ONECUT1, ONECUT2, OTX1, OTX2, PASD1, PGR, POU2F2, POU3F3, POU4F1, POU4F2, PRDM2, PRDM8, PTBP2, PURA, RAI1, RAX2, RBL2, RELA, REST, RUNX2, SIX3, SIX5, SOX1, SOX11, SOX13, SOX21, SOX4, SOX6, SP8, SREBF1, SREBF2, SRF, SSRP1, STAT6, TBP, TCF7, TP63, TSHZ3, UBTF, YBX3, YY1, ZBTB17, ZBTB33, ZBTB4, ZBTB41, ZBTB45, ZBTB47, ZBTB7B, ZFHX2, ZFHX3, ZFHX4, ZIC2, ZIC3, ZIC4, ZIC5, ZNF668

Column: ECE3-14-e70458-s003.xlsx-Squamata-Unnamed_32
Genes (145): AEBP2, ARNT, ARX, ASCL1, ATOH1, ATOH8, ATRX, BARHL2, BHLHE22, BHLHE41, BMAL2, CDX2, CEBPA, CIC, CLOCK, CUL4A, CXXC4, DIDO1, DLX6, DMRT2, DMRT3, DMRTA2, E2F5, EBF4, EN1, EOMES, EP300, EVX2, FOXA2, FOXD3, FOXE3, FOXF2, FOXG1, FOXI3, FOXK2, FOXL2, FOXN2, FOXO3, FOXO4, FOXP2, FOXQ1, GATA4, GCFC2, GLIS1, GSC2, GSX2, HAND2, HLX, HMX3, HOXA1, HOXA10, HOXB6, HOXD8, HOXD9, HSF2, ID1, JUND, KAT6A, KLF4, KMT2B, LMX1A, MAF, MAFA, MAFB, MBD1, MEF2A, MEF2D, MEOX2, MNT, MNX1, MSC, NEUROD2, NEUROD4, NFAT5, NFE2L1, NFE2L3, NHLH1, NKX1-1, NKX2-3, NKX2-5, NKX3-2, NKX6-1, NPAS2, NR0B1, NR1I3, NR2F1, ONECUT1, ONECUT2, OTX1, OTX2, PBX2, POU2F2, POU3F2, POU3F3, POU4F1, POU4F2, POU6F2, PRDM2, PRDM6, PRDM8, PTBP2, PTF1A, RAI1, RBL2, RFX1, RORC, SHOX, SIX4, SIX5, SOX1, SOX11, SOX13, SOX21, SOX3, SOX4, SOX6, SP8, SRF, TAS1R1, TBX1, TBX18, TCF7L1, TET3, TFAP2A, TP63, TSHZ3, UNCX, YBX2, YBX3, ZBTB33, ZBTB4, ZBTB45, ZBTB47, ZBTB7B, ZBTB7C, ZBTB9, ZFHX2, ZFHX3, ZFHX4, ZIC2, ZIC3, ZIC4, ZIC5, ZNF488, ZNF668

Column: ECE3-14-e70458-s003.xlsx-Squamata-Unnamed_33
Genes (143): AEBP2, ALX4, ARNT, ARNT2, ARX, ASCL1, ATOH1, ATOH8, ATRX, BARHL2, BHLHE22, BHLHE41, CDX1, CDX2, CEBPA, CEBPB, CIC, CLOCK, CXXC4, DIDO1, DLX6, DMRT2, DMRT3, DMRTA2, E2F2, E2F5, EBF4, EN1, EOMES, EP300, EVX2, FOXA2, FOXB2, FOXD3, FOXD4L3, FOXE3, FOXF2, FOXG1, FOXI3, FOXK2, FOXL2, FOXO3, FOXO4, FOXP2, FOXQ1, FOXS1, GABPB2, GCFC2, GLI3, GSC2, GSX2, HAND2, HOXA1, HOXA10, HOXA4, HOXB6, HOXD8, HOXD9, HSF2, JUND, KAT6A, KLF4, KMT2B, LHX6, LMX1A, MAF, MAFB, MBD1, MEF2A, MEF2D, MEOX2, MNT, MNX1, NEUROD2, NFAT5, NFE2L1, NKX1-1, NKX2-3, NKX2-5, NKX6-1, NPAS2, NR1I3, NR2F1, OLIG2, ONECUT1, ONECUT2, OTX1, OTX2, POU2F2, POU3F2, POU3F3, POU4F1, POU4F2, PRDM2, PRDM8, PTF1A, PURA, RAI1, RBL2, RFX1, RORC, SHOX, SIX4, SOX1, SOX11, SOX13, SOX21, SOX4, SOX6, SP8, SRF, TAS1R1, TBX1, TBX18, TBX5, TCF20, TCF4, TET3, TFAP2A, TP63, TSHZ3, TSPAN9, TTF1, UBTF, UNCX, YBX2, YBX3, YY1, ZBTB33, ZBTB45, ZBTB47, ZBTB7B, ZBTB7C, ZBTB9, ZFHX3, ZFHX4, ZGLP1, ZIC2, ZIC3, ZIC4, ZIC5, ZNF488, ZNF668

Column: ECE3-14-e70458-s003.xlsx-Squamata-Unnamed_34
Genes (139): AEBP2, AHR, ALX4, ARNT, ASCL1, ATOH1, ATOH8, ATRX, BHLHE22, BHLHE23, BHLHE41, CAMTA1, CDX2, CEBPA, CEBPB, CIC, CUL4A, CUL4B, CUX2, CXXC4, DIDO1, DLX6, DMRT2, DMRT3, E2F5, E2F7, EBF4, EN1, EN2, EOMES, EVX2, FERD3L, FOXA2, FOXC1, FOXD1, FOXD4L3, FOXE3, FOXF1, FOXF2, FOXG1, FOXK2, FOXL2, FOXO1, FOXO4, FOXP2, FOXQ1, GABPB2, GLI2, GSX2, HAND2, HLX, HMX3, HNF4G, HOXA10, HOXB6, HOXC6, HOXD8, HOXD9, HSF2, IRF5, ISL2, JUND, KDM2A, KLF4, KLF5, KMT2A, LMX1A, LYL1, MAF, MAFA, MAFB, MBD1, MEF2D, MEOX2, MNT, MNX1, MSC, MYC, NEUROD4, NFAT5, NFE2L1, NHLH1, NKX1-1, NKX1-2, NKX2-3, NKX3-2, NKX6-1, NPAS2, NR0B1, NR2F1, OLIG1, ONECUT1, ONECUT2, ONECUT3, OTX1, OTX2, PBX3, PGR, PLAGL2, POU3F3, POU4F2, PRDM2, PRDM8, PURA, RAI1, RBPJ, RERE, RUNX2, SIX4, SOX1, SOX11, SOX13, SOX21, SOX6, SP8, SRF, STAT1, TAS1R1, TBX1, TBX18, TCF20, TET2, TET3, UBTF, YBX3, YY1, ZBTB1, ZBTB33, ZBTB45, ZBTB47, ZBTB7C, ZBTB9, ZFHX2, ZFHX3, ZFHX4, ZIC3, ZIC4, ZIC5, ZNF668
